Paper: PMC12269245
Gene lists read by software from the paper's tables and supplementary files (Rummagene). Names were converted to human gene symbols, whatever the organism studied; row order is not kept.

Column: 12935_2025_3905_MOESM1_ESM.docx-0-Genes
Genes (6): CCL3 IL6 CXCR6 GAPDH CXCL8 IL11
